Gene lists read by software from the paper's tables and supplementary files (Rummagene). Names were converted to human gene symbols, whatever the organism studied; row order is not kept.

Genes (39): CD58, BCORL1, CD79B, CDKN2B, BCL6, CDKN2A, BCOR, ARID2, CCND1, CREBBP, CTNNB1, ATG5, CIITA, CD28, CRYBG1, CD79A, CXCR4, ALK, CHD8, B2M, DUSP22, ATM, CARD11, DTX1, EP300, DDX3X, CCND3, BTK, ASXL3, ARID1A, BIRC3, CCND2, BCL2, ARID1B, DNMT3B, CTLA4, DNMT3A, EZH2, BRAF
Column: 262_2024_3840_MOESM2_ESM.xlsx-Supplementary_table_1-Supplementary_table_1_Gene_list_of_DNA_sequencing

Genes (37): MTOR, NF1, KMT2A, GATA3, MET, KLRC1, ITK, MAP3K14, KMT2C, MYD88, MYC, KRAS, JAK3, ID3, FYN, NOTCH1, IDH2, IRF4, FAS, MGA, KLRK1, IGH, KIT, FOXO1, JAK1, KDM6A, FOXO3, MFHAS1, KIR2DL4, KMT2D, KLRC2, MEF2B, KLHL6, KIR3DL2, GNA13, MAP2K1, ITPKB
Column: 262_2024_3840_MOESM2_ESM.xlsx-Supplementary_table_1-Unnamed_1

Genes (32): TCF3, TRAF2, TP73, SPEN, STK11, TRAF3, STAT6, SETD2, PIK3CA, NSD2, SF3B1, SGK1, PRDM1, TP63, TNFRSF14, RHOA, STAT5B, TNFAIP3, PTEN, SYK, TSC1, NOTCH2, TP53, ZAP70, TET2, TBX21, SOCS1, SPI1, NRAS, PDGFRA, STAT3, TSC2
Column: 262_2024_3840_MOESM2_ESM.xlsx-Supplementary_table_1-Unnamed_2

Genes (7): CD4, CD163, NCAM1, IRF5, CD68, FOXP3, CD8A
Column: 262_2024_3840_MOESM2_ESM.xlsx-Supplementary_table_2-Unnamed_1

Paper: PMC11448501
